Paper: PMC12098884
Gene lists read by software from the paper's tables and supplementary files (Rummagene). Names were converted to human gene symbols, whatever the organism studied; row order is not kept.

Column: 41467_2025_59542_MOESM10_ESM.docx-17-Gene
Genes (6): MAP2K1, MAP2K2, MAP2K3, MAP2K4, MAP2K6, MAP2K7
